Paper: PMC4110979
Source: Rummagene, which extracts columns of genes from supplementary tables. Genes are given as human symbols even where the study used another organism, and not in the table's order.

Column: NIHMS569698-supplement-Supplementary_Table_2.xls-Sheet1-Supplementary_Table_2_Primer_Sequences_For_RT-PCR_And_ChIP_Analysis
Caption: span exon boundaries if possible. PCR or real-time PCR were run for 30–40 cycles (**Supplementary Information Table 2**)
Genes (36): ARC ATP2B2 BAX BBC3 BCL2 BID CALB1 CASP2 CAT CRH CYCS DAXX EGR1 FADD FAS FOXO1 GABRB3 GAD1 GAD2 GAP43 GAPDH GRIA4 KCNJ6 KCNQ2 MAPK11 MAPK12 MAPK8IP1 MEF2C NRXN3 PDCD7 PSEN2 REST SCN3B SNAP25 SOD1 SST

Column: NIHMS569698-supplement-Supplementary_Table_4a.xls-s5-s7-peak-10k-w500-r1-b3-motif-Unnamed_7
Caption: sites showed the canonical RE1 motif45, as well as previously identified noncanonical REST-binding motifs46,47 (**Supplementary Information Table 4a**)
Genes (2399): AAGAB AARS1 ABCB6 ABCC10 ABCC8 ABCD1 ABCF1 ABCF2 ABHD11 ABHD16B ABHD18 ABI1 ACADSB ACAP3 ACAT2 ACBD7 ACCS ACD ACO2 ACP1 ACSL6 ACTA1 ACTA2 ACTL6B ACTMAP ACTN1 ACTRT3 ACVR2A ADAMTS19 ADAT1 ADAT3 ADCY8 ADCY9 ADCYAP1 ADGRA1 ADISSP ADNP ADNP2 ADSS2 AFF4 AGA AGBL3 AGER AGFG2 AGL AGO1 AGPAT1 AHCTF1 AHCY AHCYL2 AHSA1 AKAP1 AKAP11 AKAP8 AKAP8L AKR1E2 AKR7A2 AKT1 AKT1S1 AKT3 ALAD ALDH16A1 ALDOA ALG12 ALG3 ALK ALKBH2 ALKBH7 AMDHD2 AMER2 AMER3 ANAPC1 ANAPC4 ANAPC5 ANG ANGPTL6 ANGPTL7 ANK1 ANKFY1 ANKHD1 ANKHD1-EIF4EBP3 ANKRD13B ANKRD13C ANKRD16 ANKRD17 ANKRD18A ANKRD24 ANKRD26 ANKRD34A ANKRD34C ANKRD39 ANKRD49 ANKRD50 ANKRD54 ANKZF1 ANP32A ANXA5 ANXA7 AOX1 AP1G1 AP1S1 AP2A1 AP2S1 AP3B2 AP3M2 AP4B1 AP4E1 AP5Z1 APC2 APEX1 APOC2 APPL1 AQP6 ARAF ARCN1 ARF3 ARFGAP1 ARFIP2 ARHGAP19 ARHGDIA ARID4A ARL10 ARL6 ARMC8 ARMS2 ARPC1B ARPC4 ARR3 ARRDC4 ASH2L ASIC4 ASNSD1 ASPDH ASPH ASPHD1 ASTN1 ASXL1 ASXL3 ATAD2B ATAD3A ATAT1 ATCAY ATE1 ATF2 ATF4 ATF6B ATF7 ATG101 ATG4A ATG9A ATL1 ATN1 ATP1A3 ATP5F1C ATP5IF1 ATP5MC1 ATP5MF ATP5PB ATP6V0A1 ATP6V0A2 ATP6V0B ATP6V0C ATP6V1B2 ATP6V1H ATPAF1 ATPSCKMT ATRAID ATXN2L ATXN7L2 AURKAIP1 AURKC B2M B3GAT1 B3GAT3 B4GALT2 BANF1 BANP BARHL1 BATF2 BAX BAZ1B BBS5 BCAN BCAP31 BCAS3 BCHE BCL2L1 BCL2L11 BCL7C BCLAF1 BDH1 BDNF BEX1 BICDL1 BKGD BLVRB BMP8A BNIP2 BOD1L1 BORA BPIFA3 BRF1 BRI3BP BRICD5 BRINP2 BRME1 BSN BSX BTBD10 BTD BUB1B BUD23 BZW1 C11orf87 C12orf57 C14orf39 C15orf61 C16orf86 C18orf32 C19orf73 C1QL2 C1RL C1orf74 C20orf96 C21orf58 C22orf39 C2orf68 C4orf46 C5orf24 C6orf120 C6orf89 C7orf57 C8orf58 C9orf43 C9orf72 CA10 CA4 CAB39L CABP1 CABP5 CABP7 CACNA1B CACNA1F CACNG2 CACNG3 CACNG7 CACYBP CAD CADM3 CADPS CALB1 CALR CALU CAMK2D CAMK2G CAMK2N2 CAMKV CAMLG CAMSAP2 CAND1 CANX CAPN15 CAPN7 CAPS CARF CARMIL1 CARMIL2 CARMIL3 CARTPT CASKIN2 CATSPERE CBLN1 CBLN4 CBX1 CBX5 CBX8 CC2D1A CCAR2 CCDC116 CCDC122 CCDC137 CCDC144A CCDC157 CCDC171 CCDC174 CCDC190 CCDC198 CCDC22 CCDC25 CCDC28A CCDC47 CCDC77 CCM2 CCNB1 CCNB1IP1 CCNB2 CCNC CCNG1 CCNH CCNI2 CCNJ CCNL1 CCNL2 CCNP CCNT1 CCR10 CCSER1 CCT5 CCT6A CCT8 CD2AP CD320 CD68 CDC123 CDC20 CDC25B CDC25C CDC26 CDC42SE2 CDC5L CDC6 CDCA3 CDH2 CDH23 CDIN1 CDK12 CDK2AP2 CDK4 CDK5R2 CDKN2B CDNF CEACAM16 CEACAM18 CEACAM4 CEACAM5 CEACAM7 CEACAM8 CELF3 CELF4 CELF6 CELSR3 CEMIP CENPA CENPB CENPC CENPV CEP15 CEP152 CEP164 CEP350 CEP57 CEP76 CES2 CETN2 CETN3 CFAP20DC CFAP43 CFAP53 CFAP65 CFAP70 CFAP97D1 CFP CGRRF1 CHAC2 CHAF1A CHAMP1 CHAT CHCHD4 CHCHD5 CHERP CHFR CHGA CHGB CHIC2 CHIT1 CHLSN CHMP1A CHMP4A CHPF CHPF2 CHRAC1 CHRM4 CHRNB1 CHRNB2 CHST7 CHST8 CHUK CHURC1 CIAO1 CIAO2A CIAO2B CIAPIN1 CIC CIMIP2A CIP2A CIRBP CISD1 CISD2 CKB CKLF CKS1B CLCN2 CLDN25 CLDN6 CLDN9 CLDND2 CLEC11A CLIC1 CLIP2 CLK2 CLK3 CLP1 CLPB CLPS CLPTM1 CLPX CLVS1 CMA1 CNFN CNGA3 CNIH2 CNN1 CNNM2 CNOT1 CNOT3 CNP CNPY2 CNPY3 CNRIP1 CNTN2 CNTNAP1 CNTNAP2 CNTNAP5 CNTROB COA6 COASY COL11A2 COL5A3 COL9A1 COMMD5 COPB2 COPS3 COQ2 COQ3 COQ8A COQ9 CORO7 COX11 COX7B CPLX1 CPLX2 CPNE4 CPNE9 CPSF3 CPTP CRAMP1 CRCP CREB3L4 CREBRF CREBZF CRELD2 CRH CRHR2 CRIP1 CRMP1 CRPPA CRTC2 CRYBA2 CRYBB3 CRYM CRYZL1 CSAG1 CSDE1 CST6 CTCFL CTDP1 CTF1 CTIF CTNNA2 CTXN2 CUL3 CUL4B CUL5 CUL7 CUL9 CYB561D1 CYB5D1 CYB5D2 CYB5R4 CYBC1 CYC1 CYP11B1 CYP11B2 CYP27B1 CYP4F3 CYP4F8 CYP51A1 CYTH1 DACH1 DALRD3 DAO DAPK3 DARS1 DAXX DAZAP2 DBNDD1 DBR1 DBX1 DCAF1 DCAF11 DCAF16 DCAF17 DCAF6 DCAF8 DCAKD DCLRE1B DCLRE1C DCTN2 DDAH1 DDAH2 DDC DDHD2 DDX11 DDX19A DDX19B DDX20 DDX23 DDX25 DDX39A DDX3X DDX42 DDX50 DDX56 DEF6 DEFB118 DENR DFFA DGAT1 DGCR8 DGUOK DHDDS DHFR2 DHODH DHPS DHX37 DIABLO DIDO1 DIS3 DISP2 DISP3 DLGAP3 DLX1 DMPK DMXL1 DNAJA3 DNAJB11 DNAJB5 DNAJC27 DNAJC30 DNAJC8 DND1 DNER DNM2 DNMT3A DNTTIP2 DOCK2 DOLPP1 DPH2 DPH6 DPP10 DPP6 DPYSL4 DPYSL5 DRC10 DRC4 DRD2 DRD3 DRG1 DRGX DSE DSTYK DTWD1 DTX1 DTYMK DUS1L DUSP15 DUSP22 DUSP3 DUT DYNLL1 DYNLT2 DZIP3 E2F4 E4F1 EAF1 EBF2 ECE2 ECHDC1 ECHS1 ECSIT EDEM3 EDRF1 EEF1G EEF2K EFHC1 EGLN3 EGR1 EGR4 EHBP1 EHD1 EIF1AD EIF2AK2 EIF2AK3 EIF3A EIF3J EIF3L EIF4A1 EIF4A2 EIF4A3 EIF4ENIF1 EIF5 EIF5A EIF5B ELAVL2 ELAVL3 ELFN1 ELK1 ELMOD2 ELOVL1 ELP4 EMC9 EMD EME2 EML2 EML3 EML6 ENKD1 ENOPH1 ENOX1 ENSA ENTPD2 ENTREP3 EP400 EPC2 EPHA10 EPS15 EPS8 EPS8L1 ERCC6L2 ERF ERGIC2 ERH ERI2 ERICH6 ERLIN2 ERMARD ESCO2 ESD ESS2 ETF1 ETFA ETFB ETFDH ETNK2 ETV5 EVPL EXO5 EXOC3L1 EXOC8 EXOSC10 EXOSC3 F5 F8 FAAH FADD FADS1 FAM107A FAM111A FAM133A FAM135A FAM167A FAM168A FAM174C FAM216A FAM227B FAM24A FAM24B FAM50B FAM53C FAM76A FAM76B FANCA FANCC FANCF FANCG FANK1 FAR1 FAS FASN FASTKD1 FASTKD2 FAXC FBH1 FBN1 FBXL15 FBXL16 FBXL19 FBXL8 FBXO24 FBXO5 FBXW9 FCRL6 FCSK FDFT1 FDPS FERD3L FEV FGF11 FGF14 FGFR1OP2 FHL3 FIMP1 FITM1 FKBPL FLAD1 FLNA FLVCR1 FLYWCH1 FNBP4 FNDC8 FNTA FOXK2 FOXP3 FREY1 FRYL FSIP1 FSTL4 FSTL5 FTO FUBP1 FUNDC1 FUNDC2 FUS FUT8 FYN FYTTD1 FZD2 FZD6 G3BP1 GABBR2 GABRB3 GABRD GABRG2 GABRG3 GAD1 GALNT13 GALNT4 GALP GAP43 GART GAS2L2 GATA2 GATAD2A GBA1 GCA GCAT GCLC GDAP1 GDAP1L1 GDI2 GGA1 GGA3 GGH GGNBP2 GGT6 GHSR GID8 GINS4 GIT1 GJA10 GJD2 GJD3 GLCE GLO1 GLRA1 GLRA2 GLRA3 GLRX5 GMPPA GNAO1 GNB5 GNE GNG4 GOLGA5 GOLM2 GOLPH3L GOLT1A GORASP2 GOT1 GP1BA GPAT4 GPATCH3 GPBP1 GPHN GPN2 GPN3 GPR149 GPR156 GPR158 GPR180 GPR183 GPR19 GPR26 GPR4 GPR6 GPR78 GPRIN1 GPS2 GPSM1 GPX4 GRB2 GRIA2 GRIK2 GRIK4 GRIK5 GRIN1 GRIN3A GRIPAP1 GRK4 GRM1 GRM2 GRM4 GRWD1 GSC2 GSK3A GSTO2 GSTP1 GSX1 GTF2A1 GTF2IRD2B GTF3C2 GTPBP2 GUCY1A2 H1-0 H1-10 H1-3 H1-5 H2AC16 H2AC20 H2AC21 H2AC25 H2AC8 H2AJ H2BC21 H2BC26 H3-3B H3C11 H3C6 H4C13 H4C16 HACL1 HAPSTR1 HASPIN HBA1 HBA2 HBM HBQ1 HCFC1R1 HCN1 HCN2 HCN3 HCRT HCRTR2 HDAC10 HDAC3 HDAC6 HDGFL2 HDIP1 HEBP2 HELLS HELQ HERC1 HERPUD2 HES1 HES3 HEXD HHATL HIBCH HIF3A HIGD2A HINT1 HINT2 HIVEP2 HLTF HMBOX1 HMGB3 HMGCS1 HMGN2 HMGN5 HMGXB3 HMOX2 HNRNPA1 HNRNPC HNRNPD HNRNPDL HNRNPH3 HNRNPK HNRNPL HNRNPM HOMER1 HOMEZ HOXC12 HPCA HPD HRH3 HS3ST2 HSBP1 HSD17B1 HSD17B8 HSF4 HSP90AB1 HSP90B1 HSPA13 HSPA14 HSPA4 HSPA4L HSPA8 HSPB6 HSPD1 HSPE1 HSPH1 HTR1A HTR5A HTRA1 HTT HUWE1 HYCC1 ICMT IDH3G IFI35 IFRD1 IFT140 IFT27 IFT46 IFT74 IFT80 IGFL1 IGFLR1 IGLON5 IGSF10 IGSF9 IGSF9B IKZF5 IL20RA IMMP1L IMP3 IMPDH2 INA INAFM1 ING3 INKA2 INO80 INSM2 INTS11 INTS13 INTS4 INTS9 IPMK IPO13 IQCH IQSEC3 IREB2 IRF2BPL ITGA10 ITGB1BP1 ITSN1 IVD JOSD2 JPH3 JTB KAT5 KAT6B KAT7 KAZALD1 KBTBD6 KBTBD7 KBTBD8 KCNAB3 KCNB1 KCNC1 KCNC2 KCNC3 KCNC4 KCNH2 KCNH4 KCNH6 KCNH7 KCNH8 KCNIP2 KCNIP4 KCNJ14 KCNJ6 KCNK10 KCNK12 KCNN4 KCNQ2 KCNS2 KDM6B KHSRP KIAA0825 KIAA1191 KIAA1328 KIAA1586 KIDINS220 KIF18B KIF1B KIF24 KIF26A KIF27 KIF3A KIF5A KIN KIT KLC2 KLC4 KLF10 KLF5 KLF7 KLHL21 KMT2A KMT2E KMT5C KNTC1 KPNA2 KPNB1 KREMEN2 KRT35 KRT36 KRT81 KRT86 KSR2 KTN1 L1CAM LACC1 LAMP1 LAMTOR2 LAPTM4A LARP1B LARS1 LBR LCMT1 LEPROTL1 LFNG LGALS13 LHFPL4 LHFPL5 LHX3 LHX5 LILRA5 LIM2 LIN28A LIN37 LIN7B LIN7C LIX1L LLGL2 LMAN2 LMNTD2 LMOD1 LPXN LRCH4 LRFN3 LRIT2 LRR1 LRRC28 LRRC45 LRRC46 LRRC73 LRSAM1 LRTOMT LSM14A LSM3 LTAP1 LTV1 LUC7L2 LUC7L3 LYL1 LYRM2 LYRM7 LZIC MACROD2 MAD1L1 MAD2L1 MAD2L1BP MADD MAF1 MAFF MAFG MAGEA12 MAGEH1 MAGI2 MAGOHB MAGT1 MAK16 MAMSTR MANEAL MAP10 MAP2K2 MAP3K19 MAP3K7 MAP3K7CL MAP3K9 MAPK11 MAPK12 MAPK14 MAPK7 MAPK8IP1 MAPK8IP2 MAPKAPK2 MAPKAPK5 MASP2 MAST1 MATCAP1 MATN4 MATR3 MAU2 MBOAT2 MBTPS1 MC1R MCCC2 MCEE MCM3AP MCM4 MCRIP2 MDH1B MDH2 MDP1 MECOM MED1 MED17 MED22 MEIG1 MEPCE METTL16 METTL26 METTL2B METTL5 METTL6 METTL8 MFAP2 MFAP4 MFSD8 MGAT3 MGAT5B MGME1 MGRN1 MIA MICOS10 MICU2 MICU3 MIF4GD MIMS1 MINK1 MIP MKKS MKLN1 MLLT6 MLN MLST8 MLX MMD2 MMEL1 MMP14 MMP24 MMS22L MOB1A MOB1B MORF4L2 MPC2 MPHOSPH10 MPPED1 MRE11 MRGPRX3 MRM2 MRPL10 MRPL12 MRPL19 MRPL2 MRPL20 MRPL4 MRPL52 MRPL57 MRPL58 MRPS14 MRPS18B MRPS18C MRPS22 MRPS25 MRPS34 MRPS7 MRTFB MSANTD4 MSH2 MSH5 MSMO1 MTAP MTCH2 MTCL3 MTDH MTERF1 MTFR1L MTG1 MTHFD1 MTMR4 MTMR8 MTRF1L MTRFR MUC16 MUTYH MXRA7 MYBBP1A MYBL1 MYBL2 MYBPC2 MYEF2 MYH10 MYH9 MYL11 MYL6 MYL6B MYLIP MYNN MYO19 MYO1A MYO1E MYSM1 MYT1 MYT1L MZT1 NAA35 NAA38 NAA60 NABP2 NACA NAGA NAGK NALF1 NALF2 NANP NANS NAP1L3 NAPEPLD NARF NAT10 NCAN NCAPD3 NCAPG NCAPG2 NCOA4 NDUFA11 NDUFA7 NDUFAF3 NDUFAF8 NDUFB10 NDUFB6 NDUFC2 NDUFV2 NECAP1 NEFH NEFM NEIL3 NEK8 NELL2 NEO1 NEUROD1 NEUROD4 NEUROG3 NEXMIF NFASC NFATC3 NFKBIB NFYC NHERF2 NIF3L1 NKAP NKG7 NKRF NKTR NLGN2 NLRP1 NMB NMD3 NMNAT1 NMNAT2 NMRAL1 NMS NMT1 NOA1 NOC3L NOCT NOD1 NOL11 NOL3 NOL4 NOL9 NONO NOP14 NOP16 NOP58 NOS3 NOVA1 NPAS4 NPDC1 NPHP3 NPM1 NPPA NPPB NPR3 NPRL3 NPS NPTN NPTX1 NPTX2 NPW NR2F1 NRBF2 NRF1 NRG1 NRN1 NRSN1 NRTN NRXN1 NRXN2 NRXN3 NSDHL NSG2 NSRP1 NSUN3 NSUN7 NT5C NT5C3A NT5DC2 NTNG1 NUBP2 NUCB2 NUCKS1 NUCLEOLIN NUDT1 NUDT12 NUDT19 NUDT2 NUDT5 NUFIP2 NUMA1 NUP133 NUP214 NUP37 NUP85 NXNL1 NXPH1 NYAP2 OCEL1 ODC1 OFD1 OGDHL OGFOD3 OLFM1 OLFM2 OLFM3 ONECUT1 ONECUT2 OPA3 OPRM1 OR10H2 OR1E1 OR1E2 OR2C1 OR2D2 OR2Z1 OR4D2 OR4F15 OR4F6 OR5P3 ORC6 OSBPL11 OSBPL7 OSGEP OTOA OTOP3 OTP OXLD1 P2RX6 P2RY11 P2RY4 P4HB PA2G4 PABIR1 PAFAH2 PAIP1 PAIP2B PALS1 PANK2 PAOX PAQR4 PARD6A PARP2 PARP3 PARPBP PAX5 PAXBP1 PBLD PCBP2 PCDH1 PCDH10 PCDH8 PCDHA12 PCDHA13 PCDHB1 PCDHGA1 PCF11 PCLAF PCLO PCMTD1 PCNT PCSK1 PCSK2 PDCL3 PDE12 PDE2A PDE4C PDE4D PDE6G PDK2 PDK4 PDPR PDRG1 PDS5A PEBP1 PER1 PEX11B PEX14 PEX5L PFDN6 PFKFB2 PFN1 PGAM5 PGP PHB1 PHETA2 PHF12 PHF21B PHF5A PHF8 PHGR1 PHRF1 PHTF2 PHYHIPL PIBF1 PIGN PIGP PIGW PIH1D1 PIK3R2 PIP4P1 PITPNM1 PKD1L3 PKD2L1 PKIG PKLR PKMYT1 PLA2G4C PLAA PLBD2 PLCH2 PLCXD3 PLD2 PLEKHA4 PLEKHG2 PLEKHH3 PLOD2 PLSCR3 PLTP PMF1 PMVK PNKP PNMA2 PNN PNP PNPLA6 POC1B POLA2 POLDIP3 POLE POLE3 POLR1B POLR1C POLR2B POLR2E POLR2H POLR3GL POMK POP7 POU2F2 POU4F1 POU4F2 POU4F3 PPA2 PPAN PPAN-P2RY11 PPCDC PPFIA3 PPIA PPIL3 PPM1B PPM1D PPM1E PPM1G PPM1J PPM1L PPM1N PPOX PPP1CC PPP1R10 PPP1R12A PPP1R15A PPP1R2 PPP1R35 PPP1R3F PPP1R42 PPP4R3B PRAF2 PRAME PRC1 PRDM11 PRDM4 PRDX1 PRDX4 PRG3 PRH1 PRKAB1 PRKACA PRKDC PRLHR PRMT8 PRMT9 PRND PROCA1 PROM1 PROSER3 PRPF19 PRPF31 PRPF4 PRPF40B PRPF8 PRR11 PRR4 PRSS22 PRSS27 PRTG PRUNE2 PSAT1 PSD PSEN2 PSENEN PSMA5 PSMB2 PSMD10 PSMD2 PSMD5 PSMD9 PSME1 PSMG1 PSMG2 PSPH PSPN PTCHD1 PTGES3 PTGR2 PTHLH PTPMT1 PTPN1 PTPN4 PTPN6 PTPRH PTPRN PTPRR PTRH2 PTTG1 PUF60 PURA PURG PUS3 PUSL1 PXMP2 PYCR1 PYROXD1 QKI QRICH1 QSOX2 QTRT1 R3HDM1 RAB11A RAB11B RAB11FIP4 RAB1B RAB25 RAB33B RAB34 RAB35 RAB37 RAB3C RAB40C RAB4B RAB5C RAB6A RAB7A RAC3 RACGAP1 RACK1 RAD23A RAD23B RAD51C RAD51D RALBP1 RAMAC RAP1GAP RAPGEF6 RASGRF1 RASSF7 RBAK RBBP4 RBBP7 RBBP8 RBM15 RBM26 RBM27 RBM34 RBM39 RBM42 RBM4B RBM8A RBPJ RBPJL RC3H2 RCN1 RDH13 RDH8 RELCH RELL2 REPIN1 REPS1 RESP18 REV3L RFC1 RFC3 RFC5 RFX1 RGL2 RGL4 RGS14 RGS20 RHOC RHOF RHOQ RIBC1 RIC3 RIC8B RICTOR RIIAD1 RIMBP2 RIMKLA RIMKLB RIMS2 RING1 RIPPLY2 RMDN2 RMI1 RNASE4 RNASEH2C RNF121 RNF13 RNF133 RNF148 RNF151 RNF157 RNF167 RNF186 RNF20 RNF41 RNF5 RNMT RNPC3 ROBO3 ROM1 RPA2 RPF1 RPGRIP1L RPH3A RPH3AL RPL10 RPL10A RPL12 RPL13A RPL17 RPL18 RPL23 RPL23A RPL24 RPL26 RPL27 RPL27A RPL39L RPL3L RPL4 RPL7A RPL8 RPP21 RPP38 RPRD1A RPRML RPS11 RPS15 RPS15A RPS16 RPS19 RPS2 RPS28 RPS3A RPS6 RPS7 RPS9 RRAD RRAGA RRAS RRBP1 RRM2 RRP9 RSL24D1 RSPH9 RSRC2 RTBDN RTEL1 RTF2 RTL8B RTL8C RTN2 RUBCN RUNDC3A RWDD2B RXFP3 RXRB S100A7 S100A7A SAAL1 SACK1D SACM1L SAE1 SAMD8 SAP18 SAR1A SARM1 SBDS SCAF1 SCAF11 SCAMP3 SCAMP4 SCAMP5 SCG2 SCG3 SCGB1D1 SCGB1D2 SCGB1D4 SCGN SCHIP1 SCN2A SCN3B SCN8A SCNN1G SCRT1 SCRT2 SDF2L1 SEBOX SEC14L5 SEC24D SEC31A SEC61A1 SEC62 SEC63 SEL1L2 SENP7 SERBP1 SERINC3 SERTAD1 SERTAD3 SETD1B SETD5 SETDB2 SEZ6 SEZ6L SEZ6L2 SF1 SF3A1 SFI1 SGSM2 SH2B2 SH2D3C SH3BGRL SH3GL1 SH3GLB1 SH3KBP1 SH3YL1 SHANK1 SHARPIN SHC1 SHC3 SHFL SHISA7 SHKBP1 SHPRH SIAH1 SIGLEC10 SIM1 SIN3A SIRT2 SIRT5 SIRT6 SIVA1 SIX5 SIX6 SKA2 SKA3 SKIDA1 SKOR1 SLC12A2 SLC12A5 SLC15A4 SLC17A6 SLC17A7 SLC18A3 SLC22A6 SLC24A2 SLC25A10 SLC25A11 SLC25A13 SLC25A28 SLC25A33 SLC25A38 SLC25A4 SLC25A41 SLC25A42 SLC26A8 SLC27A1 SLC2A4 SLC2A8 SLC34A3 SLC35B4 SLC35F1 SLC35G2 SLC36A1 SLC36A4 SLC38A6 SLC39A1 SLC39A3 SLC39A5 SLC39A7 SLC39A9 SLC3A2 SLC41A3 SLC46A3 SLC5A6 SLC66A1 SLC6A17 SLC6A5 SLC7A14 SLC7A7 SLC8A2 SLC9B2 SLF1 SLITRK1 SLU7 SLX4IP SMARCA5 SMARCAD1 SMARCAL1 SMARCC1 SMARCD2 SMC1A SMC3 SMC4 SMC5 SMDT1 SMG5 SMG7 SMNDC1 SMPD3 SMURF1 SMYD5 SNAP25 SNAPC3 SNAPC5 SNRNP70 SNRPA SNRPC SNRPG SNTG1 SNX1 SNX11 SNX21 SNX33 SNX5 SON SOWAHC SP1 SPAG16 SPAG8 SPATA2 SPATA33 SPATA45 SPC25 SPDL1 SPEF1 SPG21 SPHK2 SPIRE2 SPNS2 SPR SPRTN SPRYD4 SPSB2 SPSB3 SPSB4 SPTBN4 SPTLC2 SPTSSA SPTY2D1 SRCAP SREK1 SRF SRM SRP19 SRPK2 SRRM3 SRRM4 SRRT SRSF10 SRSF3 SRSF4 SRSF5 SS18L2 SSBP4 SSMEM1 SSR1 SSR4 SST SSU72 ST8SIA3 STAG1 STIL STING1 STIP1 STK11IP STK25 STK38L STMN2 STMN3 STON1 STPG3 STRIP1 STX5 STXBP4 STXBP5 STXBP5L STYXL1 SUCLG1 SUCO SUGP1 SUGT1 SULT4A1 SUN3 SUPT16H SUPT5H SURF1 SURF2 SUV39H1 SVIP SVOP SWSAP1 SYBU SYCP1 SYN1 SYNDIG1L SYNGR2 SYNJ1 SYP SYT14 SYT4 SYT5 SYT6 TAB2 TAB3 TADA3 TAF13 TAF1B TAF1D TAF7 TAGLN2 TANC1 TAOK1 TAPBP TARDBP TARS3 TAS1R1 TAS1R3 TASOR2 TBC1D10B TBC1D17 TBC1D5 TBCCD1 TBL3 TCEANC2 TCERG1 TCERG1L TCF3 TCTN1 TDRKH TEAD1 TECPR1 TEDC1 TEKTL1 TENT4B TEPSIN TEX14 TEX19 TEX38 TEX9 TFAP2D TFG TFIP11 TFPT TFRC TGDS TGOLN2 THADA THAP1 THAP11 THAP2 THAP7 THAP8 THAP9 THOC6 THTPA TIGD3 TIGD6 TIMCC TIMM10B TIMM13 TIMM17A TIMM22 TIPIN TK2 TLCD1 TLCD2 TLCD3B TLE3 TLE4 TLK1 TLX3 TMCO1 TMCO4 TMED2 TMED4 TMED7 TMED7-TICAM2 TMED9 TMEM102 TMEM107 TMEM109 TMEM11 TMEM121B TMEM127 TMEM145 TMEM151A TMEM160 TMEM161A TMEM170B TMEM179 TMEM18 TMEM181 TMEM183A TMEM198 TMEM209 TMEM245 TMEM253 TMEM255A TMEM256 TMEM41B TMEM43 TMEM45A TMEM59 TMEM60 TMEM79 TMEM86B TMEM88 TMIE TMTC4 TNFRSF12A TNNC2 TNR TNRC6B TNXB TOB1 TOE1 TOM1 TOPORS TOR1A TP53 TP73 TPCN1 TPD52L2 TPGS2 TPH2 TPI1 TRA2A TRADD TRAF2 TRAPPC1 TRAPPC2 TRAPPC6B TREM2 TRH TRIM24 TRIM25 TRIM26 TRIM3 TRIM33 TRIM37 TRIM67 TRIM8 TRIM9 TRIO TRIP4 TRIP6 TRIQK TRMT11 TRMT5 TRMT61A TROAP TRPC7 TRPM8 TRPV2 TRUB1 TSC1 TSC22D1 TSEN34 TSEN54 TSKS TSLIG1 TSPYL1 TSPYL2 TSPYL4 TSPYL5 TSR1 TSSK4 TSTD1 TTBK2 TTC14 TTC23 TTC3 TTC32 TTC4 TTC9B TTLL9 TUBB3 TUBB4B TUBGCP5 TUBGCP6 TUT4 TXNDC9 TXNIP TXNL1 TXNRD3 TYK2 TYW1 U2AF1L4 U2SURP UBALD1 UBALD2 UBAP2L UBE2C UBE2D2 UBE2D3 UBE2N UBE2Q1 UBE3A UBL3 UBQLN4 UBR3 UCN UFC1 UGP2 UHRF2 ULBP3 ULK2 UNC13A UNC5A UNC5B UNC80 UNG UNK UNKL UPF3A UPF3B UQCC4 USF1 USP16 USP21 USP22 USP39 USP4 USP42 USP47 USP5 USP53 USP9X UTP11 UTS2R UXT VAC14 VAMP2 VBP1 VCP VDAC3 VGF VIP VIPAS39 VMAC VMP1 VPS26B VPS35 VPS45 VPS9D1 VRK1 VSTM2A VSTM2L VSTM4 VSX1 VTI1B VTN VWA5B2 VWC2L WARS2 WASHC4 WBP1L WDR12 WDR19 WDR27 WDR44 WDR45 WDR46 WDR55 WDR59 WDR6 WDR62 WDR73 WDR74 WDR77 WDR81 WFIKKN1 WNK3 WRAP53 WRAP73 WRN WRNIP1 WWOX XKR4 XKR7 XPC XRN1 YBEY YIF1A YIPF3 YJU2 YOD1 YPEL4 YY1 ZBED11 ZBTB1 ZBTB11 ZBTB2 ZBTB20 ZBTB22 ZBTB25 ZBTB32 ZBTB42 ZBTB6 ZC3H18 ZCCHC14 ZCCHC3 ZCWPW1 ZDHHC22 ZDHHC5 ZFAND2A ZFAND4 ZFC3H1 ZFP30 ZFP36 ZFP91 ZFR2 ZFYVE1 ZG16B ZHX1 ZIK1 ZKSCAN2 ZKSCAN5 ZKSCAN7 ZKSCAN8 ZMYM3 ZNF107 ZNF12 ZNF136 ZNF138 ZNF140 ZNF143 ZNF155 ZNF177 ZNF195 ZNF219 ZNF224 ZNF225 ZNF23 ZNF24 ZNF250 ZNF260 ZNF276 ZNF286A ZNF302 ZNF317 ZNF34 ZNF345 ZNF346 ZNF354C ZNF358 ZNF384 ZNF394 ZNF397 ZNF398 ZNF414 ZNF416 ZNF420 ZNF430 ZNF444 ZNF48 ZNF486 ZNF500 ZNF503 ZNF527 ZNF547 ZNF548 ZNF556 ZNF559 ZNF564 ZNF566 ZNF568 ZNF574 ZNF579 ZNF582 ZNF583 ZNF589 ZNF614 ZNF625 ZNF626 ZNF629 ZNF675 ZNF680 ZNF688 ZNF695 ZNF697 ZNF714 ZNF736 ZNF764 ZNF771 ZNF775 ZNF789 ZNF799 ZNF8 ZNF805 ZNF827 ZNF829 ZNF85 ZNF91 ZNF92 ZRANB3 ZSCAN22 ZSWIM4 ZW10 ZWILCH ZYG11A ZZEF1 ZZZ3
